Paper: PMC4515125 (part 3 of 5)
Source: Rummagene, which extracts columns of genes from supplementary tables. Genes are given as human symbols even where the study used another organism, and not in the table's order.

Column: embr0016-0863-sd15.xlsx-ST14B-Unnamed_9
Caption: p63 binding signals, referred to as clustered p63 binding site regions (cl-p63BS) (Supplementary Table **S14A**)
Genes (1527): FSD2, MLLT3, RTN4RL1, ACER2, CCL11, DUOX1, C16orf96, NAV2, PDLIM1, CDC7, PACSIN2, CROCC, CRADD, CTIF, SLC2A1, CORO2A, RALGDS, SLC25A5, IL1B, PKM, MATN2, EIF3CL, SLC13A4, GALNT5, CORO1C, FAM89A, CHP2, UBE2U, FMNL2, SMG9, SPRR4, CFLAR, SLC22A3, NEO1, NSFL1C, HMOX2, TLL1, ITGA6, TNK2, LGALS7B, MN1, PTPN13, PAPOLG, COL18A1, SREBF2, DROSHA, XDH, FER1L6, CRISPLD2, NAGK, EXOC6B, CTBP1, ENSA, PTK2, MPZL1, CCDC88C, LHFPL6, PLEC, RYK, NUP35, ECE1, SLC4A1AP, TRPC6, SH3TC1, MPZL2, VAV2, HERC3, RIPK4, CYP26B1, AMPD3, FAM76B, DOCK9, EFNA5, CISH, GMPR, PLK2, KCTD11, SPARC, PRAG1, DLEU7, RAC1, KRT78, MAN1C1, LIF, YAP1, MFSD2A, TMEM250, SPAG17, NFIB, FOSL2, CCN6, NAPG, TACC2, AGBL4, SPSB1, FAM107B, FGFR3, ESRRB, NHS, EIF4E, WDR1, CCBE1, BABAM2, TP53AIP1, KCNH2, CD58, VANGL1, ASTN2, S100A11, SIL1, FKBP9, SLC7A11, IMPA2, SSBP3, TMEM154, GFOD1, SEMA3F, CLXN, HTRA3, COX7A2L, CAMSAP1, PTPN3, CNGB1, EFNA1, TMEM17, MAP4K4, WNT3A, SPP2, ARL4C, LRRC8A, PPP4R1, NMNAT2, PADI3, SEMA4F, TET2, SOX6, GRHL2, ACTR1A, DUSP7, BET1, GNAL, ZNRF2, ITPRIPL2, ZDHHC1, HROB, ST3GAL1, URB1, HIVEP3, ARNT2, CDH13, RBPMS, KLRC4-KLRK1, ARHGEF18, PLEKHA7, DNMT3B, MMP14, SEC31A, NEDD9, SAMD12, HSPB1, GPR132, ACBD6, PRKCE, PIGR, PSG6, MED31, BAIAP2, KLF5, ZNF703, CDH4, TLE4, C1QTNF12, ST7L, KAT2B, BICD2, LIPG, HEATR6, SOCS3, SPIDR, IL38, IL16, MARVELD1, KANK1, MECOM, SPATA18, ERBB4, USP40, BDKRB2, FERMT1, TENM2, ACTB, PDGFA, LRATD1, S100A6, MSI2, GABRG3, HR, TBL1XR1, DLGAP1, NEUROG1, TFAP2C, HEG1, ATF3, WNT4, PTEN, MXRA5, CCK, PAK6, CRYBG2, TAF1B, WDR37, TANGO6, PDCD1LG2, AIG1, PIK3IP1, KLF12, KCNMA1, LRP5, RCBTB2, SH3BP4, TM7SF2, NRBP2, BLNK, PTPN14, GRAPL, MSRB3, MAGI1, SMG6, ZNRF4, GNA13, ECHDC3, PNMA8A, PDPN, MAPKBP1, QTMAN, PRORP, CPA5, ASB2, TNRC18, GSN, PRKCQ, TXNRD1, ANO1, TDRD3, NARF, FAF1, GALNTL6, CFAP251, DNAH5, RANBP3L, NADSYN1, LNX1, RPS27L, BMPER, FTH1, GULP1, EFHC2, APBB2, MARCKS, KRTAP29-1, TRERF1, TANC1, GTF2IRD1, ETV3, CCDC80, DSE, DOCK1, DAB2IP, SLC39A10, SLC22A23, MIPOL1, EGFL7, FGFR2, GRAP, KRT33B, EHF, RGS20, TNS1, BCAS1, NCKAP5, PERP, ANKRD11, CERS3, S100A2, FOS, CEBPG, ZNF526, SAP30BP, STK24, NAP1L2, PRICKLE2, PKP1, CCDC88B, SIRPB2, FBXO32, SMOC1, SKA2, YTHDF3, DUSP5, MSGN1, ZBTB38, STOM, PNPLA3, DSP, LGI4, CLDN19, CEBPA, PCED1B, MACROD2, LCE1C, HRNR, VWC2, LRRC74A, CLSTN1, PIGG, BAZ1A, PLS3, PLK3, PPP1R3C, DSG3, MAGEF1, PHGDH, TINAGL1, LRIG3, RTP1, PGRMC2, ORAI3, GDF15, MED27, NCOR2, SPECC1, ADRA2A, SLC13A2, CLASP1, WHRN, SEL1L, ZNF518B, RUNX1, DPP9, SLC1A4, ACOT7, SLC27A1, SLC20A2, SYT15, CRTC1, FST, ZSWIM6, PCMTD1, DNAH9, ZFTRAF1, DDX1, STOX2, MCC, FOLR3, ADRB1, POU5F1B, HECW2, WWC3, DAPL1, BAK1, BTBD3, CELSR2, SESN1, RDX, SVIL, PDE4D, ZNF398, EDN1, TRIM29, TMBIM1, ZFAND5, CSK, FBXW7, NR1D2, RAD23B, ANKRD33B, ITGA2, ELK4, TP63, POLI, RBM47, FAM185A, ALDH3A1, RRM2B, HEPHL1, AQP3, FGF9, SSH1, SLC9A9, GRAP2, C1orf116, ZNF462, HOMER3, CRIM1, AQP6, PAX8, DMBX1, DNM3, PLD1, NUPR1, NRP1, AQP10, CA10, RANGAP1, KRTAP19-1, GJB5, ACY3, ZBTB7C, SLCO3A1, ITGB8, DAPK2, ANXA8, KBTBD6, PTHLH, HEMK2, KAZN, RHOB, PHYHIP, GOLGA4, MOSMO, MFN2, SCD5, IL40, NDRG1, PIP5K1A, SULT1A1, TGFBI, RCBTB1, CRPPA, TCEA3, RPL3L, SACK1F, SDC4, MARCHF10, EIPR1, PLA2G4A, ASPH, PTPN1, RCL1, CLEC16A, UBE4B, ITGB6, XPNPEP1, FEM1B, MAP3K7CL, PRR5L, EXTL3, ACTL7B, SCN2B, TBC1D10A, HRAS, TSKU, ADGRF3, THBS2, TPST1, DLC1, ZDHHC18, GSR, LAMB3, CCDC146, POC1A, ZFP36L2, MDFI, ADCY2, KCNJ15, IGFBP5, SERPINF1, B4GALNT2, OSBPL9, SOWAHC, VANGL2, TBC1D1, ACYP2, PCDH7, CDK1, DENND2C, MBNL2, CDH3, CENPS-CORT, MACF1, MESP2, KLHL13, GPC1, AKAP6, ADNP2, DLX4, RNF216, FAM110A, PTPRF, PTP4A1, C2CD2, AJUBA, PFKP, AHSG, IGF2BP2, SYN3, HPS4, RIOK1, PTPRK, WNK1, SERPINH1, SPATS2, MRC2, AKR1B10, ELAPOR1, LGR6, ZNF827, LRRC1, MMP28, CXCL14, MYOF, TRIM44, MOV10L1, PEX26, NMT2, IRF2BPL, NFE2L2, FRAS1, AKT2, SPTBN5, RUNX2, NFKB1, GAS6, RGS3, PLXDC2, GSK3B, SLC18A1, SLC6A6, UMPS, ACTN1, TAMM41, NAV1, PREP, RAB40C, GATD3, KDM4A, FAM120B, PLCG1, GRK7, SLIT3, LAMA3, ITPR2, PSG1, LDLR, FRMD8, NMNAT3, DOP1B, RAPH1, NFIA, ERC1, RNPEP, C10orf67, KITLG, MBNL1, PHF21A, DDX59, IL1A, FHIP1A, SNX31, SLC14A2, COBLL1, PCBP3, SLC22A11, DNAJB12, PDPR, NDST1, PIDD1, LPCAT2, CDC42, MYO18B, ATP6V0A4, TAB3, RASAL2, ACTN4, HSPA1B, ALPK2, NBPF1, LAMP1, MOXD1, RAB10, CYSTM1, SS18L1, CASQ2, AFAP1L2, RAB38, EVC, MCM5, NPIPB3, CRACDL, MTRFR, FNDC3B, TRIO, VPS36, LTBP2, VWA8, FZD8, STAT4, XYLT2, SPOCK1, ADGRF4, TPO, TGFBR2, VDR, SMAD7, RPTN, MBL2, MAP7, ARHGEF12, SRGAP3, TRIM14, KLF7, TNFSF10, ITGA1, MCF2L2, HK1, TBC1D19, SH3TC2, MYH9, PSPH, CLDN1, TLCD3A, JARID2, ART3, TMEM40, ACVR1B, FAT3, DLX2, FBXO28, DHX8, SHLD2, PPFIBP1, POLR1D, PI4K2A, BTG2, KIAA1217, RAPGEF1, CD93, FCHSD2, SCMH1, CHST3, RPS6KA5, ISM1, PLA2G6, EPHB2, CYLD, CALML3, RFC3, RAPGEFL1, HRH1, CDHR3, FANCC, RETREG1, HILPDA, CD82, GSDME, CD40, ST6GAL1, STON2, TNS3, PEX10, ERC2, IFT54, IL4R, ZNF488, ME3, CAND1, PARN, TNS4, MAPK6, UBAC1, BDKRB1, CASZ1, AMOTL2, HABP2, IRF6, CITED4, TP73, RCAN1, C19orf47, HDGFL1, HMCN1, PDE2A, MAML2, RCC2, MYO16, LIMA1, MAFB, MARK3, SLC25A17, FAT1, HRCT1, SESN3, PRDM2, LSM3, GPCPD1, SMYD3, PHLDB1, NCALD, CPE, ID3, FHIP2B, IKBKE, FAM193B, ANKRD46, GRAMD4, IL22RA1, CDYL, LAMA5, ETNK2, CHD9, OSBPL2, CHRNB1, PTPRE, MARK1, DOT1L, ENTPD6, RNF152, PIK3C2B, NKPD1, MAPK8IP3, MR1, TENM4, PPP1R12B, SLX4IP, SLC38A4, CERS6, CCDC51, EDAR, SETBP1, TSPAN14, KLHL6, AFF1, SLC2A13, WASF1, HECW1, NELL1, CMSS1, AHNAK2, OSBPL10, IGF1R, PKN2, ENTPD7, PRKN, KIF13A, ABCA5, SPPL3, TMEM168, SOD3, BCL2L10, CCR7, CCDC185, USP31, CPED1, ANXA8L1, PTK7, LAX1, SEMA6D, SH3PXD2B, KMO, PWWP3B, KIRREL1, BICRA, TCF7L2, TMEM138, RBMS3, TAX1BP3, PRKCH, NINJ2, CLASP2, PRKAG2, C8orf74, HS3ST1, PRMT3, HSPA4L, ATP5IF1, KLF6, TMEM117, RPL37A, TRPM1, APP, POLR3G, KLF10, XYLT1, PARM1, MAP3K4, SIPA1L3, PMAIP1, ABI1, SLC39A14, MACROH2A1, CPNE7, VSNL1, GARIN5B, STARD13, HHAT, MLF2, BAG3, ANXA13, TEX2, ETAA1, REV1, ANAPC1, TNFSF15, SDC1, EGFR, OTUD7A, SOX9, PEDS1-UBE2V1, RHOT1, NCAPD2, SLC25A28, ZSCAN25, NCOA3, ELL2, TMEM174, PANX1, SIK1, LRRC28, PLPP7, DIP2B, ARHGEF19, NOCT, CDC42EP3, LBH, JCAD, TULP4, PRDM8, HNRNPM, SLC12A4, S1PR5, PLEKHH3, SEC16B, SLC34A1, SNX33, OLA1, STAT6, RGS12, AK2, RARG, PTGFRN, F2RL1, FIGN, TNFSF18, LRP1, TMEM68, MED4, MTHFD1L, RXRA, NOL6, TRABD2B, ZDHHC3, RAD51AP2, FBLIM1, SH3GL3, DOCK5, OLFML2A, SUGCT, SRPK2, RHOT2, CRYL1, RAD51B, TMCC2, DYM, SP3, AZIN1, PPFIBP2, SYNE2, MIDEAS, DUS3L, FBXO42, HS6ST1, PUS10, EDN2, SLC2A9, MAT2B, PMVK, PARVA, SGMS1, SLC25A45, HSPA4, PTPRU, CD9, DCUN1D1, PCCA, FRMD4A, BHLHE40, TRAF4, YTHDC1, MKLN1, COL5A3, FOXP1, MANBAL, CEP68, RETREG3, TEAD3, KRT80, KLHL31, LPAR3, NTN4, SAMD8, RCSD1, NINL, FKRP, ST6GALNAC2, SERPINE1, TRIML2, NTF4, BTBD16, FBLN2, DNAJC18, TRIM43, CLINT1, KLRK1, GNAI1, PLXNA2, BANK1, MTMR10, PARD6G, DENND4C, BTG3, ZNF648, GPR15LG, SLC47A2, TXNDC8, SLC60A2, FAM221B, PPP1R14C, YBX3, HAAO, TRIM55, ALDH7A1, SHQ1, PSAT1, PYCR2, ATP6V1H, CDK6, DNASE1L3, MAP3K1, DDR1, IL6R, MAML3, ITPK1, DGKZ, GATA3, SYTL3, SNN, ARAP3, STN1, TMEM45B, COL17A1, DEAF1, DYNLRB2, NGF, AQP9, RSPH14, P4HB, EHD2, IL20RA, BMP7, SH3PXD2A, CD2, ZNF395, ANKRD31, NFE2L3, IL20RB, HSF2BP, CAB39, SPAG9, PPP1R13L, ZDHHC5, ARL4A, MYSM1, DSC3, ATG7, PALMD, AK4, PISD, LRRC49, UCK2, PKNOX1, CBFA2T2, TCF4, ITGB1, MCHR2, EPHA4, WDFY2, BRD4, IKZF2, RAB18, FABP5, KCNS2, KRT31, BNC1, C1D, IGSF9, HDAC11, EREG, AEBP2, ATE1, BCAR3, MED12L, MYT1L, SERTAD2, SEMA5B, THOC3, BCL11A, FAR2, ARID3B, MAEA, PRODH, FBLN1, CIROZ, NRP2, BCHE, SRF, NECTIN1, GNAQ, LDLRAD3, ZFPM2, WBP1L, ETV4, EEPD1, DGUOK, SSX2IP, B4GALT1, TBCD, DAAM1, PLPP1, IBTK, CNOT6L, BCL2L1, ANTXR1, ZBTB43, PXN, TRAPPC3, AASDHPPT, NIPAL4, ATRN, RRN3, ERRFI1, PAMR1, PSTPIP2, CAPZB, NCF4, LHFPL7, COL4A6, WNT7A, ST3GAL3, TPST2, ACTR3, DCAKD, OSBPL6, CLCA2, BMAL1, TPCN2, EXT1, CA12, MYO5A, NCAM1, CTDSPL, GPNMB, TMEM242, SIN3B, BCL10, TRAK1, SACK1B, PLB1, KDM3A, CDH1, UQCRC1, IL20, SYNRG, FBXO15, HADHB, MAOA, CHLSN, PDSS2, MSX2, ABCA4, ELK3, CDCA4, CCNG2, THBS1, MRTFA, ACKR3, MDM2, PALLD, TNC, ARID1B, CHRM5, NUDT14, MEP1A, AMOTL1, KRR1, LYST, SFXN5, UBTD1, ASCL2, SLC10A6, MLN, DSG1, HSPA9, TBX3, MLLT10, ZNRF3, CST9L, LTBR, PHEX, PCARE, PRICKLE1, CIC, BMP2, ARHGAP27, ZCCHC3, BANP, NPAS2, GRINA, CYP24A1, IRAK1BP1, ASAP2, POU2F3, MAP3K20, GSG1, MYLK, DNAI7, SMIM13, RND3, LPP, CUEDC1, BPGM, SPOPL, PSG2, PLEKHG3, CAMK2G, FLOT2, SNCG, FGGY, AUTS2, LAPTM4B, ZC3H12C, SGPP1, CMTM4, GADL1, PSMD7, FUNDC1, ACSF3, MTAP, NTF3, TGIF1, RAB40A, EHD3, FHOD3, RNF144B, NOTCH2, S100A16, CYP3A7-CYP3A51P, EN1, SERPINB5, ARHGEF28, TNFAIP8, P2RY2, RNASE7, NXN, MOB3B, DUSP14, NCS1, MAST2, EMP2, MOCS1, IFNAR1, KIT, NHSL3, GHR, OXR1, SLC38A1, DUSP29, BTG4, DYRK2, SLC5A10, RNF217, PDGFC, HS1BP3, TOP1, RGPD6, TIPARP, GNAO1, ATP6V0A1, HAP1, PLEKHA5, RAPGEF3, SLC29A1, IL12RB2, ARHGAP10, RRAGC, CXCL13, SERINC2, SLC10A2, NUAK1, CSPG4, UBE2G1, SDK2, MIDN, NOBOX, ABLIM1, TBC1D32, ARID5B, PARD3B, WWTR1, PNRC1, HMGA2, BOD1, ACTBL2, WLS, SEMA4B, GIT1, ATL2, LAMB1, SLC38A2, MICAL3, ATP1A1, ANKRD22, NF2, TAB2, DLG5, CSTA, ZNF469, TMEM267, WNT2, SLC49A4, STK17A, GLTP, GLB1, DNAH3, ASAP1, UBR4, VIPR1, KLHDC4, NTRK2, GAB1, BARX2, ADAMTS17, CD44, NDFIP2, PARP12, COL27A1, EIF3L, CDH8, TOLLIP, RBBP8, DDX10, NEFL, JAG1, UBE2E3, PLEKHG7, P2RX7, PCSK6, BLCAP, AHDC1, ANKS1A, HLF, TBC1D8, NDUFAF5, TMEM266, ARHGAP26, TJAP1, ITGAM, JUP, SLC25A21, THSD4, NCEH1, NGFR, WDR43, SHB, MYC, FOXA2, TIPE3, CD109, CLDN24, SLAMF7, PDZD2, PPL, MTUS1, BBX, ETF1, CDKN1A, CTNNBIP1, CFDP1, CCDC12, PLEKHM2, KRI1, GRN, LMO1, KPRP, RIN2, OSBP2, CYYR1, CCM2, ERG, SULF2, MINK1, EPN3, GAREM1, MYT1, LUM, SERGEF, GALNT18, PTTG1, ESR1, CHN2, LFNG, TYRP1, NT5E, SPMAP2L, BCAS4, CAMK1D, KRT72, TOX, PPP2R2B, AKAP8, NDE1, CCDC9B, GJA1, BRMS1, ARMC5, TLL2, ARL8B, LUZP1, PLEKHF2, BCL7A, IRF2, RFX2, OCIAD2, POU2AF1, TKT, SYNPO, C9orf85, METTL8, MUC6, MID1, KDSR, ARHGAP25, USP3, SUSD6, KRT5, MTMR3, LRRFIP1, SP1, SNX13, DOCK10, FARP2, MFGE8, BBC3, NEDD4, CELSR1, VAV3, RBFOX2, CENPP, MCTP2, RASGEF1B, UBR1, IFI16, AHNAK, ZMIZ1, MAP2, SYT8, SMAD5, CDC42EP1, TACSTD2, PITPNM2, HS3ST3A1, TFAP2A, KLRF2, RGS2, KCNU1, IGF2R, UQCC1, MEGF6, DSC1, PIK3R1, AJAP1, GBE1, PDE6A, PGF, TJP1, FAM178B, CSNK1A1, BBOX1, EDARADD, MET, SCHIP1, CDCP1, FAH, CRKL, CWH43, METAP1, PLPP4, ANXA2, INAVA, FAT2, C1QTNF7, KRT17, ARAP1, PSG5, SUN1, ANKRD40CL, EHMT1, PHLDB2, FGD2, SEC14L2, SCARA3, ETS2, CPEB3, UTP11, FAAP20, HACE1, APCDD1, SLC16A1, GAA, GGT1, UST, DELE1, SLC39A11, RHOH, NSG1, CLDN16, ANXA1, MEIOB, PXT1, NEMP2, VPS54, DTHD1, PRRC2B, CCL28, CES2, FOSB, TPRG1, LCE6A, LTBP1, C9orf72, NCK2, DST, PGM2, DAD1, PUM2, PHLDA3, FSCN1, THSD7B, ADIPOR1, IMMP2L, APOB, COA1, CMIP, WDR91, GADD45A, NEDD4L, MAGIX, SDK1, TCF20, SYNJ2, RBFOX3, DHRS3, ENC1, NFAM1, LIMK2, HDAC9, ITCH, TLE3, TMEM217, ARHGAP23, ARHGEF4, GRHL3, KICS2, TRIOBP, MRPL14, EOGT, RILPL1, TUBA4B, SIGLEC15, RNF185, OTULIN, SMARCAD1, NSF, ADTRP, VPS13B, IL2RB, KIF5B, MICAL2, CDC42SE1, NECTIN4, TGFBR1, CMTM7, EFNB2, UBE2Q2, XPR1, MARCHF4, C1orf21, SH2D5, SNAI2, FBXW2, FAM25C, ENAH, YIF1B, C4orf51, MAST4, SDR42E1, HCAR3, SLC7A6, PARD3, CFAP300, AHR, OSBPL3, HIPK2, EED, ATP2B4, EFCAB6, PBX1, FHIT, SPPL2A, PLAC1, PLA2G4E, EZR, TBCA, CLDN10, FHL2, MAF, RASSF5, PML
